Paper: PMC11897311 (part 1 of 2)
Gene lists read by software from the paper's tables and supplementary files (Rummagene). Names were converted to human gene symbols, whatever the organism studied; row order is not kept.

Column: 41598_2025_92757_MOESM1_ESM.xlsx-TableS2-Unnamed_1
Genes (712): ZBTB20, ASIC1, KIF27, G0S2, MOCS1, TTC32, CABLES1, GJB6, ASPH, RAB43, SEMG1, HSPA2, HSD17B13, EFCAB12, CYP4A22, ADARB2, ORC6, SCGB3A1, EIF4A1, ATP1A4, COL3A1, LRRN1, SORBS1, PLS1, CSNK1A1L, CFAP100, TECTA, HJURP, CCDC188, CEACAM6, H4C12, CA13, NNAT, SPDYE1, AFAP1L2, LRRC49, MAGI3, SPRY2, ABCA13, CTTNBP2, CNTF, CXorf65, XKR3, SCRG1, ALDH1A2, SEPTIN5, CDH1, GSTO2, GDF7, FIGN, CEACAM8, AVPR2, BPI, RAB19, NHERF4, EIF1AY, PIANP, ACOX2, OPRL1, AMT, PDGFRA, GPRIN1, ATP6V0C, LMTK2, DIABLO, FKBP5, BACH2, LOC102723475, EMX1, TMC3, PHACTR1, CHRNB2, SH3TC2, DNAH14, FAM222A, ARHGAP29, PTPN14, APOBEC2, KCTD3, DGKH, KIF4A, H2AC15, CCN3, CIB2, GPX2, TXNRD3, SHOC1, LILRA6, DCP1B, ZSWIM5, DDX43, COL4A1, CKMT2, ABHD17C, LRRC7, NCR3LG1, MTCL1, PBX2, LAIR1, SLC2A14, ERFE, CHORDC1, CD177, PHF24, GPR3, KIAA0825, KLHL10, FGD6, EGR1, SNX15, ID1, COL17A1, BEGAIN, CACNB2, TMIGD3, H4C16, MEF2B, SOX6, TMEM163, IFITM5, NBEAL1, GPER1, PPP1R3B, ZNF281, EFCAB8, SLCO4A1, TBC1D30, UPK3B, NUSAP1, KAZN, GABARAPL1, TEK, EBF1, ANLN, SIPA1L2, H2BC4, MGAM, PLAC9, TTLL7, RIPK3, GLTPD2, MTSS2, CFAP46, MYH10, TBC1D3, PGBD1, BCL2A1, LOC102724560, CC2D2A, DBH, LOC102723407, CPEB2, TOB1, PDXP, KANK2, GABRB3, USP51, MOXD1, SEMA6B, EPX, ABTB2, PGAM2, CAV1, CFAP251, NYNRIN, ERC1, CD109, TIMP3, USP9Y, SLC5A5, TBC1D3L, ADAMTS2, HDIP1, NFIL3, CA12, IL33R, CATSPERE, TMPRSS4, SMIM10, PLK2, MYRF, ERRFI1, FOS, CROCC2, GUCY1A1, DNAH3, CSRNP1, KLHDC1, ETV4, TMEM119, APBB2, THPO, CMYA5, FZD5, NSF, CNTNAP3C, CEMIP, SCN3A, VLDLR, DYTN, HBP1, PKD2, GINS4, GYPE, PROSER2, EML6, MAB21L3, GNG8, TMSB4Y, NAV3, PLOD2, TACSTD2, STYK1, CCDC27, PCSK5, CPT1C, TM4SF1, C12orf60, TBC1D3D, GAREM1, PLEKHG6, PTH2R, NOTCH2NLA, S100A5, TIGAR, FAM177B, H4C5, MCF2L2, CRISP3, OVCH1, ATP2C2, LRRC17, UBE2V1, ZNF774, GCNT7, PTGS2, KIAA1614, GPT2, SGIP1, FLACC1, DMRTC2, RAB3C, PLSCR2, OLFM4, NFKBIA, SASH1, STIL, NEIL3, TMEM236, STON1, MTMR9, SHLD3, BCAS1, DNA2, KLHL14, CNGA4, ECRG4, PLXNA2, ZFHX4, SCN8A, NBPF3, STPG3, FAM156A, RBM14-RBM4, SYN2, CCDC183, PRKG1, NDST2, HBEGF, CBS, IRF9, C1orf167, CNIH2, RNASE3, SPINK8, OSM, BAIAP2L1, ALOX12B, HACE1, SLC10A1, ZNF599, MUC16, FAM20A, EFCAB7, CYP4F12, ELOVL3, BTBD19, RASA4, CHRM5, TRPV3, ELF3, SLC26A8, MMRN1, TAFA2, IL18R1, CD68, RGS16, GUCA1B, GRB14, MRPL12, LDAF1, EPCAM, KIF14, AANAT, RIMBP3C, FAM151B, FAM3B, ZC3H11C, PFKFB2, TRIB1, ADAM9, PFKFB3, RAPH1, KDM5D, CCDC17, EPAS1, SLC28A3, KLHL11, KLF7, A3GALT2, DUSP1, RELL1, FKBP7, AKAP6, SLC35G1, REL, SLC37A3, CASQ1, IQGAP3, GNG10, GRTP1, PTX3, SRPK3, FPGT-TNNI3K, CCNB3, GADD45A, LPL, ANGPT2, GJB7, HYCC2, POTEE, TRPC3, NAV2, TBCEL-TECTA, PAPLN, CASTOR2, PNCK, ANKRD13B, FFAR1, LHFPL6, TAS2R40, AASS, LASP1NB, CAND2, ZMYND12, DDX3Y, CORO6, PPEF1, NOXRED1, SGPP2, ATP1B2, IRAK1BP1, C1orf226, CCDC194, SETD9, RYR2, CYTL1, MGAT3, SRXN1, ANGPTL1, ZNF608, SIK1, PTS, PTP4A1, SERPINB10, RLN2, ASPRV1, RGL3, MCF2, ZNF532, HOXA5, CA14, PTGFR, MECOM, NAIP, CYP51A1, SIGLEC11, CXCL8, TNFAIP3, BMX, ICAM5, BAHCC1, FHDC1, PPARG, ECT2L, SIGLEC6, ARL4A, ZNF682, LRRC75B, FABP6, PPP1R15A, CDKN3, SYT2, ANO5, GRIK1, MATN1, SAP30, DBNDD2, TOMM5, CHRM4, PEX7, NDUFV2, MAOA, CABP4, SMAD1, SPESP1, LIPH, OGFOD2, VSIG10L, LRIG1, DUSP4, ZNF490, PNMA6A, JCAD, SCN5A, SLC38A11, MTHFS, SEZ6L, FHL2, NUGGC, BAMBI, HRK, SPAG6, C9orf72, BTNL9, ZNF469, IRS1, MAP3K20, OOSP3, CHRM3, GSTCD, MTTP, NFKBIZ, TMPPE, B3GNT5, UPB1, ZC2HC1A, DNAI3, ITGB8, TMEM255A, CDC25C, PPP1R1A, INHBB, PPP1R11, COLEC12, ERG, MRC1, LAMB1, CDC42BPA, PROS1, MYCBPAP, PRSS27, PTP4A3, SH3PXD2B, CCDC141, HFM1, BUB1B, CD248, NSUN7, SGCD, CRHBP, ANKRD22, CACNA1D, GPR17, STIMATE, TUBA4B, CES1, PER1, EBLN2, KCNE1, ASPM, PGCKA1, RXFP4, NEK10, NUTM1, GTF2H2C, ZNF66, VASH2, THBS4, MCAM, STS, RPS4Y1, CD83, TTK, SAMSN1, CPT1B, DES, BMAL2, GABRR2, CCDC15, GARIN1A, KIAA1958, SNAI1, COL1A2, SPDYE2, PHF7, FOSB, SLC23A1, TANC2, C17orf107, RIPK4, IFT56, UGT2B11, MTMR8, GNL3L, CLEC18C, PELI1, TXNDC5, LILRB2, MOB3B, TJP2, BCKDHA, MAGI2, CCDC7, COL5A2, KANSL1, PTGES, ALDOB, PNPLA1, TREML4, SRGAP1, NPIPA9, CADM1, GK3, ACOXL, CFAP54, MATR3, DAAM2, ST6GALNAC2, TMEM200A, TRHDE, CLIC2, HMMR, DNAJB9, JAKMIP3, NSG2, ABCA8, AVPR1A, KCNN3, IL1R2, PSD3, NR4A2, RXFP2, SLC4A9, CATIP, ZNF80, DIAPH3, PRR22, VEGFC, STX1B, TGFB3, PDZD2, SLC1A3, IL1R1, CIB3, IRF6, PLAU, HORMAD1, OSCP1, SLC25A32, EVC, APOA2, EREG, THSD4, GTSE1, IMPG2, IRAK3, TMEM121, KL, FKBP10, STK17B, DEPDC1B, B3GALNT1, WASF3, NNMT, LONRF1, THBS1, ZBTB16, ARMH2, CIROZ, ZFY, TFCP2L1, TMEM272, ALPK2, CELF3, INSL6, EFCAB13, SOCS3, OLAH, AGMAT, SRGAP2B, CDK1, AICDA, RPS4Y2, MED18, LIPN, ANKRD36, CXorf58, SPRED2, LIN9, WDR49, BORCS8-MEF2B, HGF, PLEKHG7, RET, ABCC6, IRS2, PYCR1, TFPT, CELA2B, REG4, ZNF460, CFAP58, PILRB, RHAG, DACH1, ARRDC5, MERTK, PTTG2, GRM2, PLCH1, ZMYND15, SPATA31G1, DNAJB13, PSMA6, NT5DC4, HOMER2, TMTC1, MCM10, MFAP3, KIF18A, MYEF2, A2M, CNTNAP3, SEZ6, UTY, SATB2, DDO, OSBPL6, RAMACL, PLEKHA7, ARG1, TCF20, LOXHD1, CDK7, DNAJB7, CHAC2, PDE6C, LEPR, SPATA25, FBXL2, FHOD3, OPRM1, FDXACB1, BRMS1L, GSDME, ECHDC3, ZC3H11B, TACR2, FBXL13, IHO1, CTSG, PIPOX, LRRC37A2, TPST1, F5, USHBP1, PCOLCE2, OMG, MAP3K21, HEY1, CD69, SFN, RNASE1, LENG8, NODAL, CGREF1, FBXO40, VWDE, SHE, ANKRD18A, CA3, SGO2, LILRB1, IFRD1, PRR16, COL1A1, NEURL1B, RAB6D, LCN12, GKAP1, OIP5, RAD17, FN1, DLK2, PABIR3, A1BG, ADAM11, DDIT4, PLK3, CCNL1, SKA3

Column: 41598_2025_92757_MOESM1_ESM.xlsx-TableS2-Unnamed_7
Genes (2014): SNX30, SERPINB2, RFLNB, CTNS, UPK3B, MACC1, PLPPR3, RNF217, PBLD, CBR4, RASL11A, LENG8, COL13A1, CBLIF, FAM120B, PSD3, BIRC5, ERAP2, HILPDA, AURKB, NFE2L3, KIF21B, CPT1B, SMAD6, AGPAT1, PPIAP40, BUB1B, ZC3H11C, CAVIN3, RRAGD, SMIM11, CLEC18A, WASHC5, SIGLEC11, PSMG1, ANKRD36C, GNAI1, SPTB, RPS4Y2, ECHDC3, MTHFS, ZNF697, JAM3, PM20D2, DDO, SULT1B1, PIGH, IHO1, RBM15, TPX2, FAT2, UBE2J1, ANKRD34B, METTL9, CHAC2, STAB1, H2BC17, PCOLCE2, KCNIP2, APBB2, MYRF, SPDYE6, POPDC2, USP36, LDHA, PGM2L1, SPSB2, LRIG1, CLIP2, TMEM119, MCTP1, HARBI1, CHD8, MED31, CKAP4, EARS2, UPF2, RASGRP1, SPAG1, MRPS28, PXDC1, CLIC5, C8orf88, TBC1D30, PHC3, SKIC8, SHROOM2, NAB1, SRGN, ABCD3, THBS2, MFSD6, KLHL32, STRIP2, SPIRE2, SKA3, SLC35E1, POLR1G, CEP85, C17orf107, ARL11, TFCP2L1, EIF4EBP2, CHAF1A, RAMACL, FFAR1, GASK1B, ABCC6, ABL1, MFHAS1, CBLN3, CCDC77, ZNF552, LHFPL5, TLK1, LRRFIP1, GAS2L1, GDAP1, PPP1R16A, PIGA, ADAMTS17, EML6, SLIT1, PUS7, PROX1, SIX5, ZNF772, ZNF584, FABP6, HPD, CLIC3, EVI5L, BMAL2, PHKA1, ARFGAP2, PRKCD, XTBD1, CAPN7, FAM157D, LRRC37A3, GLB1L, TMEM156, LMLN, NDUFAF7, TANC1, SYT15, SAPCD2, C1orf226, ERCC1, MND1, PHACTR1, PMS2, ANGPT2, AURKC, C1orf54, LEPR, TOMM5, LONRF3, NPR3, OLR1, TFRC, PTPRG, BNIPL, NNMT, TECPR2, YOD1, CDH26, DGKI, CSNK1G1, CXCL6, ITGB8, NEMP2, MS4A3, SPDYE1, FRY, AKAP12, MECOM, C18orf32, MGA, GLRX5, PLEKHG4, ISM1, BCORL1, BCAS2, MIDN, SEMA3C, TGDS, LRRC37A, MAPK13, LOXHD1, HIVEP1, CAV2, MERTK, GNAT2, CDCA3, MEMO1, EFNB2, SHOC1, CYP2J2, ZNF813, GALNS, FEZ1, LAMC3, ANKRD17, SCN8A, MANEAL, ABCD2, TBC1D8B, RDH10, DSCAML1, NSUN6, DYNLT5, ADIPOR2, FUT9, ZMYND12, BCKDHA, KRT18, FANCE, FANCL, RHEX, ACCSL, ARHGAP44, SPATA25, ZNF221, FRMD7, TNFRSF11A, CHIT1, RAPSN, CYP2E1, PGBD5, COMMD6, DHX29, GTF2H2C, RRM1, ZNF469, ZNF583, TPM1, INTS12, TRIM56, NDUFS1, RELB, SGPP2, AQP3, TMSB4Y, CEP97, RTF1, ZFP2, WHRN, FLRT1, EEA1, SPATA6, DUSP11, LPAR1, CNGA4, MTARC1, NUP160, NAV2, CGRRF1, CFAP126, TIGD2, HACE1, SPECC1, CASP5, ZFAT, MAB21L3, FCHO2, CA13, FAT4, MARCHF7, ANKRD39, LMTK1, CENPI, COA5, TAF13, MCF2, DGKH, FOXN3, NUDT5, PRDM7, AMER1, ITGAM, PEG10, FMOD, ITIH2, ZNF579, PABPC4, TFPI, RAB3A, CRISP3, RSRP1, DBNDD2, HMGB1, NAA80, PLK3, DMRTC2, SMOC1, MTMR8, THBS1, SEZ6L, ZNF70, SH3RF1, JCAD, RASSF6, AHNAK2, OSM, PALS1, SYCP2, CFTR, MAK16, RNF144B, ADTRP, MEGF9, SPART, PPFIA4, CCR10, STAG2, PKD2, MCAM, CEP57, PRSS51, PLCD4, NYNRIN, CMTM8, ZIK1, VPS45, NABP1, MYO5C, PRRT1B, EDN1, LRRC7, MAML3, SVIL, BMI1, FAM76A, LTF, SPMIP4, CSGALNACT2, LTB4R, FBXO21, MXRA8, ZXDA, MME, DEAF1, SPEG, CAPN11, SARDH, PRPF39, FLT1, AFG2B, ODAD4, SLC35G1, IRX3, DNAAF2, TLE3, METTL25, ZNG1E, FAM222A, PPAT, SLC37A3, POLR2M, ARL13B, CLSTN3, NRG1, PPP1R1A, COL7A1, STOX1, OIP5, MAT2B, CNTNAP3C, SLC7A1, KIF20B, S100A16, SPICE1, STK17B, TARS3, DIABLO, LYPLAL1, BIK, RAG2, GPR17, RB1CC1, ITGAE, SLC25A19, TLR10, ASXL2, RUBCNL, PRSS21, C15orf62, TTN, WDR90, USP10, DIXDC1, TMC3, KIF20A, ZNF169, KL, CRISPLD2, TONSL, SCML2, RELL2, MACF1, DSN1, CRELD2, ERC1, INSRR, ZNF154, HMGB2, PLA2G7, ITGA1, PLA2G4B, NFKBIZ, ZNF649, YIPF6, BARD1, GFAP, ELK1, TNFRSF4, MATR3, GUCY2C, STXBP5, OR7C1, APOO, GAB1, PEAK3, PER1, RAD17, ITGA2, CEP43, FPGT-TNNI3K, PKD1L2, GCNT7, EVC, SRPK3, FNIP1, PRDM8, PREX1, OSCP1, EPB41L5, LAMA4, ZNF503, KCNK6, SYCE1, GALNTL6, NFKBIA, MTMR3, NOP58, HAUS4, ZNF24, NETO2, SPX, GRAMD1C, RTTN, ADAMTSL5, CACHD1, AK4, CDCA7L, COX10, LRRIQ3, ALK, JCHAIN, PRKN, HGF, EFEMP2, CP, SMIM10, PAK4, ADGRV1, AMN1, ALOX5, SPG11, COMMD5, SLC9D1, CPXM2, SEH1L, TTC22, LOC102723407, EBLN2, TCAP, LCTL, RHNO1, TSFM, CEP170, LRRC63, UHRF1, RBSN, WDR26, HDAC9, CLIC2, CASP6, CNNM4, CHRNG, ABHD6, PSIP1, HSD11B2, PRAG1, C5orf63, BCAS4, KBTBD8, SMIM8, CHKA, NEURL1B, ACOT4, CASTOR2, CFDP1, SPDYE2B, AICDA, LZTS1, CCIN, CCNH, H4C5, PLXNB3, SYDE2, DNAJB13, HOOK1, RAB3C, SLC22A15, NACC2, GCSAML, RGL3, SNTB1, TTLL3, AHCTF1, ZNG1F, RANBP9, AKT2, ZNF324, FASN, SLC9A7, SOS2, RUFY4, UIMC1, B9D1, NRAS, CIROZ, CUL9, ADCY3, SLC15A2, PPP2R2A, CLEC18C, POFUT3, NIPA2, PYGM, CLEC4F, RLN2, LZTR1, DYNC2LI1, USP27X, TMIGD2, BTBD19, TYW2, FER, SBF2, NDUFV2, MAG, CD8B, EBPL, PATL2, GARIN1A, P2RY1, DARS1, CRYGS, ALKBH4, ME1, DCST2, CRYBG2, PLAU, COL17A1, PLXND1, PADI4, TULP2, EFNA4, LEKR1, CFAP45, CABLES1, CD109, KMT2E, TEDC2, ID1, GGNBP2, DOCK4, MOCS1, FKBP7, ENDOD1, ARMC12, MS4A4A, MED26, ZFAND2A, GRM2, IRF2BPL, CLNK, CRPPA, HBP1, NAPSA, CAMSAP2, PRR16, SPATC1, LLGL1, DDX25, NTRK1, PGA3, RPS10, TAMALIN, RAVER1, SPPL3, APBB3, VTN, GPR27, ZKSCAN5, TMTC1, XKR6, INPP5F, CACNA2D2, PLEKHG4B, PDE5A, SFN, ALG8, ANKRD63, SGPL1, CLEC12B, LRSAM1, TRIM73, HKDC1, FBXO2, NOL8, SPACA6, CAPN6, PNPLA1, THEM5, FLACC1, POFUT4, CCDC183, ASIC3, IFT54, ERP27, ZNF239, MPO, ERRFI1, ATP2A2, F2RL2, KCNN3, STAG3, FBLN7, SMYD5, TMEM121B, ZBTB16, ZFP36, AUTS2, CENPF, CHKB, TRAPPC8, CFAP54, GARRE1, JMJD1C, ESR2, CDAN1, FAM163A, B4GALT2, ADGRF3, IL1R2, TNFAIP1, LINGO3, GPR141, ELAC1, C1S, GALNT16, CRACR2B, IL17RB, SPDYE4, RIOK2, ZNF124, STPG3, LAMB1, PRKAR2B, KLHL17, NAP1L2, CCSER1, STK32B, ANKRD44, ARL17A, SYT1, PLEKHM1, SCIN, IL18R1, PLEKHG6, ATF6B, PRKRA, PECR, CLDND2, PROCR, CKAP2L, MVD, CTSK, EPHB1, RELT, ATP6V0C, PPP2R2D, PALD1, HCRTR1, MARCHF3, RORC, MS4A4E, FGFR4, PKHD1, CCDC122, RAPH1, ZNF714, FMO3, NRXN2, MTTP, SMG1, CKMT2, USP50, SPRTN, KANSL3, GTPBP3, HYPK, SLC51A, HMBOX1, SENP7, DRC8, DAAM2, IGF2R, LDAF1, RHPN2, CLHC1, TMCO6, ATP1B1, SMARCA2, RWDD2B, ZBTB37, RADIL, CCDC9B, BFAR, SLC49A3, TNFAIP3, CYP4F12, CTR9, SOWAHD, PODXL, NPIPA9, PATJ, TRPC3, LETM2, CD276, EIF4A1, NNAT, PDGFC, CDR2L, CDKN3, CDK14, NUDT17, VCAN, DDX60, C7orf25, SEZ6, NKD1, RAMAC, DNMBP, ATN1, IGFBP3, MELK, PYGL, GAREM1, L1TD1, TEX52, TMEM253, OOSP3, STIMATE, TBC1D32, KMT5C, GUCA1B, FTCDNL1, TC2N, ACOT2, C20orf96, KDM7A, TTK, MATCAP2, APBA3, PRSS27, SEMA3G, NLRP9, MSMO1, H4C16, CPEB2, PPP1R9A, CYTL1, CHRNB2, FBXL2, RSRC1, SBNO2, NOMO2, PROK2, NUP153, LETM1, RAB1A, SNAPC3, FBXO11, C10orf143, USP9Y, PTCD3, FKBP1C, GLIS3, DHFR, PRMT9, COL6A1, BTD, NFIL3, ZSWIM8, NXN, CPE, HYCC2, PPARG, THBS4, CAND2, PEX3, CCDC188, THNSL2, TFB2M, ALDOA, GSTO2, HDAC4, MOXD1, KCNMB1, HK1, FXR2, MYO7B, PHTF2, AVPR2, PPP1R26, TRIM3, SYAP1, PCDH9, NDST2, SEMA5B, GBP4, LDOC1, SDCCAG8, UTRN, OXTR, PAFAH2, RPS6KA2, GADD45A, G0S2, PLS1, ZNF668, GPSM3, MYO7A, PFKM, REPS2, DAPK2, TMEM51, FHL2, PDZD7, INHBA, ZFP92, JUN, KANSL1, ARSG, TUT7, CD302, ASPRV1, RMI1, IL9R, MED18, IRF9, H2BC4, GPER1, MGRN1, NEXMIF, SPRY2, ALAS1, SVEP1, ZSWIM6, ZBBX, SLC45A1, ELOA, LOX, JMJD7-PLA2G4B, FIGNL2, PROC, THBD, RTN4RL2, HIP1, DKK2, ZFAND5, LRFN4, LRPPRC, DUSP13B, RBBP5, BIVM, SFMBT1, VLDLR, FAM241A, BUB1, PGAM4, GGH, DUSP18, HTRA2, DDIT4, KIF18A, FDPS, ODF2L, GDF7, SHISAL2A, DTX3, SRGAP2C, INVS, GINS4, AR, CFAP70, CDK11A, CEBPB, SETD1B, FLVCR2, PALS2, USP51, TDRD9, MAD2L2, FBXL13, SMPDL3B, WDR97, DEMA1, PRRC2C, ZNF829, ZBTB34, KLRC3, PDZD8, ZNF747, MAFF, SORBS1, COG7, APOOL, CEP128, GCSH, TRPM2, CMSS1, TMEM88, PILRB, ALPK3, ERCC6, LONRF1, P3H3, MAOB, SLC4A8, FBXW8, KIF3B, PHF1, HORMAD1, FKBP9, SPIN4, CTTNBP2, MAPK8IP1, MTFR2, IL18RAP, HMMR, RAB7A, INHBB, CLDN22, CENPP, SFXN4, ENDOU, ZNF846, ANKDD1A, A3GALT2, ITIH3, POLI, CILP2, BORA, ZNF692, AANAT, CNR1, CDC25C, LRRC37B, RAB4B, ARL1, NATD1, SULT6B1, GPR135, TUT4, ZNF687, MADCAM1, PEAR1, LACC1, LPCAT1, OSBPL6, FA2H, FSD1L, KIF24, PYGB, ZNF608, PGBD1, RXFP2, PJA2, GPR19, PTS, TMTC4, CXCL8, TMEM255A, DNAI3, DNAJC21, TASOR, RDX, DNAJC8, REL, ATP1A4, ST6GALNAC2, ANXA3, ZNF471, ZNF483, MASTL, RAB2A, XRN2, FBXL16, CHPF, CDK17, ZBTB6, NUDT15, ELF2, GPAM, DNAJC25, SFRP1, NSUN7, RTL5, RAB11FIP5, ANKRD27, KIF3C, HTD2, STK31, ALKAL2, IGF2BP3, ASPSCR1, TMEM108, SH2D4A, UTP11, USP44, SLC26A8, SPATA6L, E2F3, SPATS2, FAM194C, PTPMT1, FLG, CEACAM6, MAIP1, ENPP3, VWA8, PYCR1, NEK6, MAP2K6, CCNP, SLC25A42, IFITM5, DMPK, KLHL11, STK16, ETV4, SAMSN1, KIF23, HOOK3, PROSER2, KANSL2, FAM9B, PTGFRN, PIGP, SMAD1, ARMC10, UBXN2B, MAP10, PDIA4, MPZL2, CYP4F2, NHERF4, PTP4A3, RAP2C, ARRDC5, TAS1R1, HPN, ARHGAP24, IGF1R, TBC1D9B, TM4SF1, PIP5K1B, SLC49A4, KLHL33, CCDC17, ACAT1, TRHDE, SREK1, PKNOX1, BAZ1A, RGPD2, FBLN1, KLHDC1, LRGUK, DNAJC27, WDPCP, H3C11, RC3H1, RPS6KA3, PAPLN, DOCK1, ICAM5, TGFA, TMEM200A, CCDC28B, LACTB, ERG, PWP2, TPST1, TCP11L1, ST20-MTHFS, FAM20C, TAS1R3, PRRC1, BEND2, MVB12B, EPB41L4A, HSD17B13, MKI67, JAKMIP3, SLITRK4, PPEF1, RPS27L, KSR1, PPIL1, ENAH, SWAP70, OGFOD2, ECT2L, TRIM71, CNKSR3, TACR2, FAR2, STARD4, FLT3LG, GAPDHS, CCNF, ITGB1BP2, EXO5, EPCAM, PRCD, MMP23B, SLC37A1, E2F7, GPRIN1, UNC80, SPTSSB, EAPP, MUC19, ZNF404, SGCD, TUBA8, RALB, MMP9, CTSG, SRCAP, LIPE, TNS2, ZFY, PWWP2A, F5, NEBL, SLC36A4, PLK2, POU2AF1, ANLN, SMIM3, SASH1, NCOR2, ADAMTSL2, CLCN4, VASH1, ACSL1, NHLRC1, TOB1, ZNF37A, CYP4F3, SLC25A32, CRTC1, IL17RE, AFDN, VSIG10L, PGAM2, REM2, ZNF273, NCBP2L, NAGS, EPHX3, TNFSF14, POLR3G, RBKS, IKBKB, IFT70A, QTRT2, DGCR6, H2BK1, SWT1, FKBP5, OSGEPL1, CFAP251, SUSD6, SRPK2, STYK1, GOPC, LHFPL6, EXD2, FER1L6, ANGPTL1, PPP5C, ZNF93, PROS1, H2AC20, RSL24D1, ENTPD7, BEND3, FOCAD, HMGXB3, SETD9, OSBPL8, B3GNT5, UPK3A, B4GALT5, KIF9, CATSPERG, DLG4, NDUFA5, CCDC15, INPP5E, NSD1, CARNMT1, IFT172, ARMC5, ZC3H11B, AFF2, ARL6, ZC3H12D, LILRA6, EXOC6, GPX2, GPR160, TRAK1, NEFL, RAB43, SIRT5, ZDHHC16, PPP1CC, WIPI1, H2AC21, RRN3, SEMA6B, CLEC17A, COQ8B, TFIP11, FNDC3B, PDE4D, CCDC40, CNDP1, LRRTM3, TYW1B, CLTC, SLC2A14, ATE1, SPINK8, ANGPTL2, TIMM50, IGSF9, BCL2A1, ZCCHC18, GSG1L, C3orf62, CENPV, RAB5IF, PCYT1B, UNC119B, CHN1, CSNK1A1L, CDC5L, BTBD8, TAF8, PCDHGC3, PLSCR2, TMEM232, JADE1, UBR4, FAM171B, CHUK, AGO4, GKAP1, H4C4, H3C1, L3MBTL2, DAB2, SEPTIN8, SLC25A48, DENND1A, SPDYE18, THG1L, DUSP1, CNTNAP3, COG3, RSRC2, FAM209A, RDH14, CEP19, WLS, ANO5, S100A3, MPL, ILDR1, PBX3, IL17RC, SLC9A5, RNF166, PIK3R1, MTHFD1L, ZNF80, AMOTL2, H2AC15, PLCD3, QPCT, OLAH, RASAL2, ELOVL3, SYN2, SRP9, ZNF208, IPMK, TOR3A, UQCRHL, KIT, HDX, KIAA0825, ITGB3, MAML2, ZNF518B, EXPH5, BCAP29, PTGS2, ZNF90, ATRNL1, CLP1, CD177, N4BP1, NR1H3, BTBD7, C2CD3, KIF3A, RCOR1, PXMP4, ASPDH, SIRPD, RXYLT1, ZBTB20, LAMC2, TSHR, PTGFR, MPP7, GRIN3B, CCM2L, CASQ1, ZC2HC1A, NUTM2E, IL2RA, PTH2R, ZNF550, CREG2, PFKFB2, MEIS2, BRMS1L, BRINP1, DNAAF5, NETO1, TNC, HMCES, DYNC1I1, GRIA2, SCAPER, PCSK6, WDR27, ST7L, SLC52A1, PDE1B, SUCLA2, LCNL1, IL17REL, MAPK4, ZP3, GLI1, TSPYL2, ARHGAP26, ASAH2B, CAPN3, PLOD2, ADAT2, IFT140, FKBP11, AGPS, ANKRD33B, POTEG, NDUFB8, TRAF6, COL9A2, CCDC180, GK3, PDE6C, SPESP1, LDLR, NPL, RUFY2, GRIPAP1, SPRY1, SLC32A1, NOCT, HIF1A, RASSF7, EIF2AK2, STAG1, AOPEP, PTPRN2, SLC12A2, ZNF143, BAG3, OTUD3, TSEN34, STON1, GPHN, TMEM150B, ZNF432, MORN3, MEGF6, GIGYF2, KY, KCTD19, CYP39A1, FAM131B, KCNA2, DUSP4, TUFT1, MYLK3, CCAR1, DICER1, RAB3IP, CANX, NOXRED1, MAN2B2, LATS1, SALL2, RABAC1, CHORDC1, CR1, PHF11, MYEF2, PHF7, USP6NL, ZNF776, FZD5, ATP2C1, USP33, CENPQ, AGA, MSRA, TCEAL9, CROCC2, CPLX2, RNF32, CLCN1, RGMA, CABP4, ZNF397, SLC4A4, DCUN1D3, PTPN14, JAG1, FAM89A, FIGN, RSPH4A, KDF1, ADAMTS2, NLRP3, SLC5A9, POMK, MREG, CFAP58, EGFR, RNF207, ADRA1A, AKAP17A, PUS7L, DNAJB9, GPR3, PEA15, PROSER3, BMX, SRGAP2B, ZNF682, NHSL3, USP49, H4C8, RREB1, PADI2, DSG2, MYCBPAP, GOLIM4, SORD, TIMM23B, SAMD4A, IFT38, TG, PPP1R15A, EMC2, SLC60A2, RALGAPB, ACSF2, CLEC4D, MYH10, HSPB9, CCT6B, GAS2L2, LIPT1, SPG21, MAP3K21, GCK, TIMELESS, CBS, NUP214, LRIG3, CD163L1, TLK2, ZFYVE28, ARHGAP29, KLHL2, TENM1, CCDC62, TCF20, FKBP10, MAP9, ELF3, CCNB2, GRIK1, ELMOD3, ATP2C2, METTL1, RNASE1, HSD3B7, DDI2, CDCA4, ASB14, TRAPPC5, NME9, FHIP2B, ZNF396, KLF8, CYB5A, SLC11A1, ARMC2, GUCY1A1, SMIM35, AKAP6, TCOF1, ZKSCAN4, TBC1D22B, PLEKHA8, BICDL2, TMPRSS2, CNTNAP4, PIANP, HSBP1L1, WBP2NL, ITGA6, EML4, ILDR2, MYO15B, NIBAN1, ARMH2, RUMY1, PDE4A, CCR9, KLHL10, MYRIP, HOMER2, WDR73, FOSL1, RAB23, ZNF222, BLTP3B, MICAL3, FGF13, BPI, KLF7, FBLN2, KIF14, IGSF3, IFT20, ZNF507, SDE2, STPG1, INKA2, CDC42BPA, EFCAB8, RPAP2, F8, MAPK12, SNX33, TSHZ2, LRRC4, RGPD8, SIRT1, ARAP2, FAM185A, VCPKMT, CFAP53, LAMA1, BAMBI, TMEM45B, CACNB1, GRIK5, MBTD1, TOX2, ARTN, AHRR, ADARB2, HIKESHI, WFS1, PLAT, MTSS2, KCNE1, YWHAE, SLC67A2, PTX3, TGFB3, RHD, CYBRD1, PLAC9, SLC10A1, NLGN3, GPR83, GLCE, PDE6B, MYO16, NADSYN1, CIT, LANCL2, WDR59, C1orf35, CCSER2, CCNDBP1, NFYC, TBC1D16, FGD6, PRR14L, ZNF236, RXFP4, CLCF1, PPOX, H1-0, FSTL1, FOSB, NODAL, SLC38A6, HSPA14, ABTB2, PLEKHA7, GOLGA8H, EVC2, STOX2, OLFM4, KLHL9, TMEM80, PABPN1L, PLXNA2, ZNF823, DDX3Y, COX19, CORO6, SLC46A3, SLC46A2, WDR47, SHLD3, TRIP4, FANCD2OS, SEC63, FAM20A, MYH6, PBX2, TREML4, TAF11L2, PEX11G, TICAM2, TEX9, ALDH8A1, PIGB, SIAH1, SLC25A34, HSPG2, KLHL25, LRRC75B, AVIL, PTPDC1, NKIRAS2, SIPA1L2, DCP1B, IQCE, SLC16A6, SMPDL3A, TAFA2, TTC32, ZNF585B, CPLANE1, BHLHA15, FBXO40, TRIM16, CST6, GALNT7, NTSR1, VEGFC, TBC1D3C, CPD, FANCM, PFKL, TMEM272, POLR1C, GPBAR1, NEK5, DNA2, H2BC21, FGGY, IFNAR1, TBC1D3, SYNM, ARHGAP20, WRN, TIAM1, SLC35F5, NEK1, IRS2, TP53BP1, SH3PXD2B, MATN1, BGLAP, MGAT3, PHF14, EGF, THAP9, CHRM4, JDP2, SORL1, RBM14-RBM4, ACOXL, CNTF, PLAC8, POMT2, SACS, C1orf50, BSN, DCBLD1, DIAPH3, MRC1, SYNPO2, MCF2L2, INSR, ZNF563, COL4A4, TIGAR, PTGES, ITPRIP, TMEM67, TRIB1, CD69, WDR35, IFRD1, MIS18A, B3GALNT1, SPEN, CCNL1, SLC25A27, LIPN, MTSS1, PIK3R5, LASP1NB, ZWINT, TNRC18, KCNH3, GABARAPL1, EXOG, PIK3R3, KRTCAP2, ST3GAL1, MROH8, EFCAB13, FAM151B, HPDL, BCAT1, DZANK1, KISS1R, SGIP1, SIK2, POLR2J2, DNAJC2, PACSIN1, EPC2, ABHD15, LTBP2, ADAM9, PCM1, CAV1, DNAH14, PFKFB3, PHEX, ZNF662, MICAL2, CYB5R4, ABR, GATB, CREBRF, PDF, COLGALT2, COBLL1, CCDC149, TUBA4B, NLRX1, INO80D, SCRN3, ZNF316, HFM1, BHLHE41, RLF, YES1, IFT56, ASPH, NIBAN2, TBC1D3L, C1QB, TGFBRAP1, ZNF763, ZNF845, DLL4, BLOC1S2, ASPM, DCST1, SCNN1A, RIC1, EFHC2, CA14, CDH2, DTHD1, MID1IP1, NOS1AP, ABCD1, GPR75, RNF145, SAMD15, MFAP4, PGAP2, CXorf65, MON2, ZNF699, SLC4A5, COG5, FAM53C, MMRN1, CUL7, MAP1LC3B2, ANKRD36, RBL1, WASF3, SLC9A6, TAF1B, SINHCAF, LIX1L, SLC22A23, CC2D2A, NHS, CCR7, ACACB, PIGG, ADGRD1, IMPG2, ZNF132, TNIK, EPDR1, NOP2, TP53I3, PHF12, ZCCHC4, FOXD2, TMEM123, THUMPD2, SHCBP1, SLC22A7, DNAI2, THTPA, CDKN2B, NOXA1, KCNAB3, TSKS, CSMD3, ADCY4, SF3A1, XYLT1, MCEMP1, LYVE1, ADGRB3, GSDME, EVI5, SPIN2B, ZNF831, TMX4, CCDC194, RMND1, FLT3, GNL3L, SPATA2L, LRRC17, COL5A3, P2RY11, RAB11FIP3, FAM169A, MAN2C1, BEGAIN, GABRB3, CFAP100, NT5DC4, CTTN, KIF5C, PTTG2, CDH3, ST6GALNAC3, DAAM1, CACNB4, IMPDH2, PDGFRA, BAG4, NCOA3, ADGRA3, ADORA2A, NUP35, CATIP, MAP6D1, MEF2B, CDON, BEAN1, PIF1, CILP, NBPF20, PLA2G4E, IRAK3, DLG1, FAM221A, COG4, IQGAP3, DSP, NEIL2, ABCF1, CLEC1A, SHROOM4, CSRNP1, TTLL11, ADPGK, WNT10A, ZNF639, FAM177B, RINT1, RAB36, CCNB3, ZNF765, NBEAL1, HEY1, SIK1, IL10RB, BBS9, XKR7, ALOX12B, MARCHF9, TBC1D8, PIK3C2A, CDK2AP1, NTMT1, XKR3, L3HYPDH, TASP1, MAP3K20, MAOA, NRBP2, ANKRD34A, MRPS5, RBM11, FMN1, NOXO1, MSL1, PLAGL1, ZNF610, SGMS2, MAPK6, POC5, HDIP1, USP16, SNX24, APLP1, ZNF281, CTIF, FILIP1L, GOLGB1, C9orf78, SOX6, RSBN1, PPP1R2B, AMDHD1, GRID2IP, NFASC, ABCA1, ZNF888, SOWAHC, CXorf58
